Paper: PMC9822106 (part 38 of 178)
Source: Rummagene, which extracts columns of genes from supplementary tables. Genes are given as human symbols even where the study used another organism, and not in the table's order.

Column: pcbi.1010761.s009.xlsx-Endo_GEMs-V4184
Genes (27): SDCBP2, CCNT1, RREB1, ZNF236, CACNA1A, ZNF510, TRIB1, NATD1, MIGA2, NUDT19, UBOX5, HERC5, RARRES2, MRPL38, ZNF212, ZNF589, GSPT2, TBPL1, NCF2, GAB2, SPINT2, AKR1C3, ANKH, TCOF1, ZNF80, RNF146, TACSTD2

Column: pcbi.1010761.s009.xlsx-Endo_GEMs-V4185
Genes (25): ZFP90, IRAK4, SMIM8, ERAP1, CWC25, ZNF148, IDNK, SUCO, DYNC1LI2, DUSP23, CXCL10, ZNF121, GPCPD1, ATOSA, NDST2, MYLIP, CD8B, FXYD3, HTRA3, GRAMD1B, MTMR4, ACLY, FAM24B, DDX51, CALD1

Column: pcbi.1010761.s009.xlsx-Endo_GEMs-V4186
Genes (23): THRA, PLXNC1, POU3F1, CFH, MDFIC, PRKCH, CLDN11, LAMC2, ERN1, ARID3A, APOLD1, PRR4, ATF1, TRMT1, CEP162, RAB24, CCL11, ZNF33A, SP140, CMPK2, PEX6, ZSCAN26, ZNF738

Column: pcbi.1010761.s009.xlsx-Endo_GEMs-V4187
Genes (26): ERN1, ACTC1, CLK2, SLF2, ZNF124, IRAK1, RASA3, RAB3D, SERPINB4, MRGPRF, ZNF101, ZNF426, BTAF1, ABCA2, ROBO4, TAL1, NXF1, TRMT6, RANBP6, IFITM3, ANKRD17, MMP17, TMEM245, HSH2D, VWA1, HLX

Column: pcbi.1010761.s009.xlsx-Endo_GEMs-V4188
Genes (22): HYCC2, CYP27A1, IGHMBP2, KIF13B, KRABD2, NT5C3A, ZNF615, CCDC126, CEPT1, TSHZ1, IKBKE, FUT8, SHROOM4, AP5M1, RAPGEF6, DYSF, EP400, RBM41, LOXL2, APLN, IRS2, TNFAIP3

Column: pcbi.1010761.s009.xlsx-Endo_GEMs-V4189
Genes (23): C1orf54, FBXW7, VCAM1, SULT1A3, TRMT2B, TTC12, SENP5, SFRP2, ZFP82, EHMT1, LIMD1, KMT2C, RIN2, IRGQ, NFKBID, SIRPA, CDAN1, TOR1AIP2, ZNF792, ABCB1, PGAP3, DCP1A, PIEZO2

Column: pcbi.1010761.s009.xlsx-Endo_GEMs-V4190
Genes (27): JHY, ZNF528, ZKSCAN8, RBM43, CTDSPL2, BRF1, NOCT, LTC4S, MAP3K7, COG3, SEC23IP, GPRASP1, TAFA2, CMIP, RCBTB1, ZNF862, ZNF775, H3C10, NCOA4, DUSP28, MB, TM6SF1, KLK5, PANK2, MON1B, TK2, ITPK1

Column: pcbi.1010761.s009.xlsx-Endo_GEMs-V4191
Genes (26): TRMT13, FOXO4, ZBTB35, UPF3B, GCNT4, PLEKHO2, STS, RAMP2, LIN37, RBM14, CACNA1A, ZNF783, WDR11, RFNG, CSTA, PTP4A3, ABCA5, UACA, ASXL1, METAP1D, APOA1, TRAK2, RBM41, PNPT1, RCHY1, LY75

Column: pcbi.1010761.s009.xlsx-Endo_GEMs-V4192
Genes (26): FCSK, BNC2, TRAF5, AGFG2, ZNF652, JAG2, ZNF571, SLC26A2, GPAT4, RABL2A, KLHL2, MRI1, TATDN2, OSGIN2, PPP6R2, ZNF319, ZNF606, DGKD, SESN2, MITF, SIPA1L1, MROH1, PUM1, SLC43A2, RAMP1, TGFB3

Column: pcbi.1010761.s009.xlsx-Endo_GEMs-V4193
Genes (26): SYMPK, ZNF708, SLC25A26, SIGLEC7, KLHL2, ARSD, ZBTB22, NUP98, TRAPPC14, FZD10, EXOC8, ALS2, CEP126, NEIL2, ZNF83, PDE7B, ZNF592, ITM2C, TTC39B, FOXJ2, ZNF646, IGSF22, TSPAN5, FBXL5, PCYT2, GATAD1

Column: pcbi.1010761.s009.xlsx-Endo_GEMs-V4194
Genes (26): PHTF1, WDR89, FGD2, ATP10A, EFR3A, MRPS31, ZNF493, RETREG1, ITGAE, NEK4, ZNF652, HSPA1B, CXorf38, NBN, ITGAX, RNF169, RAI14, KBTBD11, NAAA, ZDHHC7, CTSS, LRG1, THAP6, PILRB, AKTIP, MTMR3

Column: pcbi.1010761.s009.xlsx-Endo_GEMs-V4195
Genes (24): UIMC1, CENATAC, FDCSP, DPYSL2, ZNF518A, PIEZO2, CLK2, DCAF5, IRAK3, ZNF487, LCORL, USP53, PCED1B, DHX37, MCTP1, PDGFRA, PITPNM1, TAF4, CYRIA, CAAP1, PROCA1, RAPGEF1, COL4A2, DIAPH2

Column: pcbi.1010761.s009.xlsx-Endo_GEMs-V4196
Genes (25): MYC, TLE4, SCPEP1, UBE2S, QRICH1, SLC5A3, TIPARP, UBXN11, ABHD3, ATP6V0A2, FOXP3, PLCXD1, KRT16, DHX38, ZNF816, USP38, ACP6, GCHFR, WWP1, F2RL3, RTN1, MTG1, MAP3K7, PATL2, INPP5K

Column: pcbi.1010761.s009.xlsx-Endo_GEMs-V4197
Genes (26): CFL2, TMEM245, C20orf204, COL5A3, DST, NRG1, BORCS6, INPP4B, H4C16, MNMIP1, OMA1, LYZ, PARD6B, TFEB, ADAM12, SYT5, PPM1M, TRMO, IPCEF1, C11orf71, TYK2, WDFY2, GPR171, SUCO, CALML3, PMAIP1

Column: pcbi.1010761.s009.xlsx-Endo_GEMs-V4198
Genes (25): PUS10, DENND4C, BBC3, TAF6L, PHC1, RLF, LIMD1, NISCH, CRY1, TTC22, ARHGEF6, ZNF677, KCTD20, SNX13, RASA4, ICE2, CDK1, RAB30, ZFR, LAMC2, USP9X, PLXND1, FYCO1, IRF4, DOT1L

Column: pcbi.1010761.s009.xlsx-Endo_GEMs-V4199
Genes (27): CCNT2, KCNJ2, RNF4, MBOAT7, CLCN7, HEMK1, CHCHD6, IL11RA, GDPD5, CIMIP2B, ZBTB34, FCSK, CALHM2, TRIQK, ZNF257, ZNF844, STXBP5, SMPD1, BCAS3, ZNF585B, ISG20L2, PEX6, SIPA1L1, RAB30, PRKACA, STK36, PHKA2

Column: pcbi.1010761.s009.xlsx-Endo_GEMs-V4200
Genes (25): EGR2, SESN2, OAF, IL24, DMKN, PAN3, BAG5, RASSF7, PGD, CSTF2T, CCDC57, CSTA, CTSO, MED1, SLC40A1, ELN, ZNF675, GDPGP1, THAP7, GSTM3, ADM5, CCDC9, EPM2AIP1, ACKR3, GHRL

Column: pcbi.1010761.s009.xlsx-Endo_GEMs-V4201
Genes (23): ZNF148, CLIC3, IL6, NUAK1, LGALS1, DGKD, SLCO3A1, PDPK1, BCO2, AKT3, TPD52, RABEP2, RHOT1, MYB, LPGAT1, FABP3, RNASE1, KIF22, SPRR2A, RFTN1, ZNF799, ZDHHC7, TNNT3

Column: pcbi.1010761.s009.xlsx-Endo_GEMs-V4202
Genes (22): TRAPPC14, ZMYM3, FURIN, ENPP2, PGD, MT1G, ZNF764, VPS13B, NPIPB4, CENPT, FRY, LRRC27, ARMC5, SMIM8, ARL17B, LILRB4, GAB1, EMSY, HSD17B7, USF1, RBM45, SLC16A7

Column: pcbi.1010761.s009.xlsx-Endo_GEMs-V4203
Genes (27): CDK1, RMDN2, GATA3, JMJD6, MIS18BP1, MRPL1, HACE1, TMEM131, AGMAT, ANKRD28, CACNB1, APOL1, SGK1, PRRC2A, ADGRL2, NUP50, STAMBPL1, LTO1, CSTF2T, GPX3, PURB, NLRC3, GALT, CLEC2D, CAPRIN2, ADH7, PDP1

Column: pcbi.1010761.s009.xlsx-Endo_GEMs-V4204
Genes (26): GRIPAP1, ANGPT2, TYMS, CFL2, ZNF155, MFAP2, ZNF282, CCDC91, ZMYM3, FCER1G, CCAR2, TRIM52, SNX13, FLT1, RHOQ, RBM34, IRS2, SYS1, ELL, STAM2, GLIPR2, ITCH, CAAP1, PDLIM3, ACOT4, TMEM161B

Column: pcbi.1010761.s009.xlsx-Endo_GEMs-V4205
Genes (25): BMP2K, MRPL1, UBR1, STAG3, SFXN3, POGK, SOCS1, MACC1, KRT14, GFOD1, RAB11FIP4, SNX14, PGGHG, IRAK1, TBX1, TXNDC16, ZNF74, ADM, CRYZL1, CYTH3, TCTA, DBF4B, SORD, JMY, SNX20

Column: pcbi.1010761.s009.xlsx-Endo_GEMs-V4206
Genes (24): FCER1G, LUM, HCAR3, ERCC6L2, NPIPB5, ZNF687, G0S2, DAAM1, APAF1, C6orf47, ZNHIT6, DUSP4, NOCT, C5AR2, MALT1, ZNF721, FBXO31, SEC23IP, PLEKHF2, TNFRSF10D, VPS41, ABHD13, CMTM4, NR5A2

Column: pcbi.1010761.s009.xlsx-Endo_GEMs-V4207
Genes (27): CALCOCO1, ZFAND4, ENO2, MAGEE1, UAP1, CACUL1, SFI1, ESCO1, UPF3B, LFNG, STIM1, LRRC8C, ATP13A3, ITGAM, CCR10, SLC7A6, SOCS5, SESTD1, VIM, HMGCS1, HDAC4, CXCL3, AGAP6, QTGAL, RFWD3, IRAG1, ZNF37A

Column: pcbi.1010761.s009.xlsx-Endo_GEMs-V4208
Genes (23): TIFA, AP5Z1, MPPE1, LSR, TNFAIP2, EID3, GMIP, UBA7, GCNT2, H2BC21, B3GNT7, LDLRAD4, MATN3, CCNA2, DHX30, PLA2G2A, SLA, IRAK2, ZNF430, RPS27, CPD, CEP290, KIF21A

Column: pcbi.1010761.s009.xlsx-Endo_GEMs-V4209
Genes (24): CLDND2, PTPRB, ZBTB22, NINL, RASA1, ICA1, PRR14L, GDF15, PAXIP1, PTPN12, ZNF2, CCDC136, HNRNPUL2, OTULIN, IGHMBP2, PDE6G, C18orf32, GRB10, TRIM21, SLCO2A1, ZDHHC7, SULT1A1, ZHX2, BEX5

Column: pcbi.1010761.s009.xlsx-Endo_GEMs-V4210
Genes (26): EID2B, GHRL, APOLD1, MAPRE2, USP18, NCOR2, CDK17, APOE, DFFB, CALCOCO1, ZSCAN5A, MOSPD2, ACSL6, SFT2D2, RFXAP, ZNF484, SPEF2, ABHD14A, PRKCH, TNRC18, CTSO, TAGLN, ZNF747, LTF, UBN2, DUS2

Column: pcbi.1010761.s009.xlsx-Endo_GEMs-V4211
Genes (24): SNX20, RETREG3, ADAP2, COLEC12, LLGL2, RNF146, CYP1B1, TRIB1, CEP120, CYB561D1, BLTP3A, OCLN, SPATA13, RFX1, RAB29, UBXN11, TSPAN2, THADA, TMEM87B, SARDH, TRAPPC5, PFKFB4, ORMDL3, OMA1

Column: pcbi.1010761.s009.xlsx-Endo_GEMs-V4212
Genes (26): RIT1, PDE7A, NPAT, CLEC10A, ZNF688, TNRC6A, ANKZF1, OBI1, USP19, TNFAIP2, TMEM156, NEXN, NT5C3A, TRMT13, LETM2, SPTY2D1, SNIP1, CLMB, TMEM143, ISG20, WAPL, MIS18BP1, IFRD1, SLC30A4, INTS8, KRT18

Column: pcbi.1010761.s009.xlsx-Endo_GEMs-V4213
Genes (27): RALGAPA2, TRIP12, ADGRE2, COL12A1, CENPW, ETV7, ZNF569, ELF4, NOL12, RNF19B, ANKRD42, PILRB, GPANK1, RIPK3, TMEM182, LHPP, MAFF, ZBTB35, PTPRG, NABP1, PLCG1, CNST, EHBP1L1, DIABLO, TRIM4, IQCN, GPC3

Column: pcbi.1010761.s009.xlsx-Endo_GEMs-V4214
Genes (26): ATE1, PLXNA3, KIAA0586, ZNF493, TVP23C, GK, LTO1, ZNG1B, SPATA6, RLF, SNN, PLXNB2, ZNF280C, GAS1, PIK3CB, GSTA1, SOAT1, EMP2, DAPK2, FOXJ2, IGF1, COL7A1, GCNT4, TRIM14, TRPM2, RBM22

Column: pcbi.1010761.s009.xlsx-Endo_GEMs-V4215
Genes (27): ZNF641, CYP4V2, TRMT2B, INSR, PARD6B, MYO5A, NAA16, PPIP5K2, IL6R, PBRM1, CIC, CEMIP2, LAYN, WDR5B, TRPM7, FILIP1L, FRYL, PLIN2, NAPB, OGT, FAS, CD40LG, ASTE1, COMP, MMP13, C2CD5, FAM117A

Column: pcbi.1010761.s009.xlsx-Endo_GEMs-V4216
Genes (26): FAM217B, NBAS, PI4KB, NRIP1, NBPF14, JAG2, EPHA2, QRSL1, ADA2, SYCE1L, NATD1, COL7A1, ZNF665, C5orf63, FAM184A, GOLGA8Q, ZNF445, CLMN, PSMA6, LY6D, MCTP1, IRF7, MYBL1, TMEM167B, VAV3, FBXO38

Column: pcbi.1010761.s009.xlsx-Endo_GEMs-V4217
Genes (26): TPM2, RPS6KA3, SLC7A7, SPINK6, PROSER3, MMS22L, SLC25A20, FNDC3A, OCEL1, CSGALNACT2, RAB4B, PLEKHG2, MIEF1, TRIM46, RYBP, RGS3, DSTYK, AP5B1, ARAP1, FAM167B, NCR3, NUP43, GABRP, ZBTB25, MTSS1, IL24

Column: pcbi.1010761.s009.xlsx-Endo_GEMs-V4218
Genes (23): LATS1, DENND11, DYRK2, TUBB, HBA1, KRT19, THSD1, USP22, NAPEPLD, PDCD1, ZBTB38, NCF4, FAM199X, LYST, ITGA10, ZNF554, FSTL1, CSGALNACT1, TCAF2, WDFY2, VCL, SYT11, MYO1F

Column: pcbi.1010761.s009.xlsx-Endo_GEMs-V4219
Genes (26): AMPD3, COL1A2, TYW5, MR1, FAM76A, ABI3BP, ARL17B, TAF13, RIN2, HK3, USP9Y, MPPE1, KLK1, CD70, ABI3, H1-0, BAG3, ZNF563, IL6R, PPM1D, DRC8, TRAF3, ATE1, CEP135, CTSK, POLR1F

Column: pcbi.1010761.s009.xlsx-Endo_GEMs-V4220
Genes (27): RP2, PKN2, SFRP1, LMCD1, CEP290, MNMIP1, TRMT1, ARMC7, ELL2, PCYT1A, DSG3, TMEM204, MEX3C, ATP1B1, BATF, CYRIA, ASNSD1, PRSS8, SLC38A12, AIF1, RIN3, DIP2B, CNFN, SPINK5, OTUD7A, POC1B, RMND5A

Column: pcbi.1010761.s009.xlsx-Endo_GEMs-V4221
Genes (28): SMIM5, EDEM3, SYNE2, SRGAP2, ZNF773, SEC24D, RPUSD2, ZNF628, DENND10, CCDC174, PTGES, VPS13D, PYROXD1, SLC30A7, MRPL10, COL4A2, CHRNB1, UBN2, FBXO33, PXDN, CLEC10A, G0S2, FBXL20, RIPK3, DENND11, GOLGA8B, HIP1, MYO6

Column: pcbi.1010761.s009.xlsx-Endo_GEMs-V4222
Genes (22): KCTD2, DDX3Y, EID2B, C6orf136, TENT5A, TMEM135, ZNF169, RNF214, MYO6, JAZF1, PCDH1, OLR1, STAM, TCAF2, SP2, CXCL3, NEO1, TTC31, JSRP1, YOD1, ATP7A, CRCP

Column: pcbi.1010761.s009.xlsx-Endo_GEMs-V4223
Genes (24): CCDC32, SCYL3, INPP4B, MARCKS, BBS9, TPD52, ST6GALNAC6, VPS11, PRR5L, SENP3, IFFO1, CCPG1, MTRFR, DGCR2, FRY, AMIGO2, SETD7, R3HDM1, RELCH, RFNG, ZSWIM8, ZBTB43, CACUL1, GALNT7

Column: pcbi.1010761.s009.xlsx-Endo_GEMs-V4224
Genes (25): C3orf62, GCC1, ATG16L2, PDLIM4, ATF3, CCDC3, ARL17B, ADNP, LAIR2, SAMSN1, ZNF680, MMP19, TMEM168, ARRB1, MYL5, FOS, QRSL1, OLFM2, MPRIP, TNK2, CHRNB1, SULF1, RSAD1, ZNF708, PANK4

Column: pcbi.1010761.s009.xlsx-Endo_GEMs-V4225
Genes (24): PRKAR2B, PCYT2, DUSP18, ZSCAN9, ZNG1E, TOM1, EDN2, RBM15, SNX29, BANP, ACTA2, CLSTN1, ANGPTL2, SPMIP4, DTNBP1, ATMIN, NBR1, ANKRD35, ATP2A3, BCKDHA, MRGPRF, PRRT3, PPP1R12C, SLC25A40

Column: pcbi.1010761.s009.xlsx-Endo_GEMs-V4226
Genes (26): RAD1, INSL3, ZXDC, GRK5, DNMT3A, SCYL3, CWF19L1, ZNF385D, MXI1, LRRC8D, RHOBTB3, STARD4, ZNF383, CHM, EPM2AIP1, ULK4, TMEM135, IL6R, TMEM192, COL6A1, CAPN3, SMARCD3, IKZF5, LRP1, FBXW4, NCOA3

Column: pcbi.1010761.s009.xlsx-Endo_GEMs-V4227
Genes (25): SORL1, ZNF624, CLIP4, ZNF528, AGTPBP1, NCALD, FAM24B, AQR, CCND2, CCDC136, IFI44, LILRA4, TAS2R14, IL22, KIF2A, MTMR10, PSCA, TFPI, PDE12, FBXO21, LENG1, ZNF583, THAP5, PRDM8, PIP4P2

Column: pcbi.1010761.s009.xlsx-Endo_GEMs-V4228
Genes (23): GLCCI1, LYST, C5orf63, HSPH1, EHMT1, RUBCN, UBE2V1, METTL8, CCL7, SEPSECS, OCEL1, MT1F, GZF1, SLC43A1, CATSPER2, TMEM154, MBNL3, FBXO31, UHRF2, LIPT2, ZSCAN5A, METTL16, SPSB2

Column: pcbi.1010761.s009.xlsx-Endo_GEMs-V4229
Genes (27): ALDOC, SLC38A10, ATP10D, ZNF160, FOXJ3, PROK2, MME, VCL, DENND1B, COL6A1, PELI3, PARP12, CATSPER2, CLU, LAMP3, CIITA, GAB3, APC, AMT, PBX4, NFE2L3, HSPB1, IRAG2, RHBDF2, CCDC186, MX2, PPP1R3B

Column: pcbi.1010761.s009.xlsx-Endo_GEMs-V4230
Genes (25): ESCO1, SOS2, ORAI2, ACSL6, NUMA1, BBIP1, ACSS1, TIGD7, CATSPERG, SBF2, VPS11, JAM2, ZNF318, KANSL1, SESN2, PLPP5, SELL, PRRT3, ZNF282, YPEL4, SPTBN1, KBTBD2, LYVE1, HDAC10, GABBR1

Column: pcbi.1010761.s009.xlsx-Endo_GEMs-V4231
Genes (26): CIMIP2B, CNPPD1, ZNF281, ZNF251, UCHL1, CMC1, WASHC1, YJU2B, THBD, TOM1, CTSS, APOA1, SEMA6B, MUC1, ATXN7L3B, ATR, RAD17, ZFP30, FEZ1, RALGAPB, TCAF2, ZNF512, IRGQ, TSC2, TTC7A, ZNF770

Column: pcbi.1010761.s009.xlsx-Endo_GEMs-V4232
Genes (20): RIMKLB, COL12A1, PGBD2, AMDHD2, ZFYVE27, PLEKHM1, ZNF92, STK38, DIP2A, CHUK, SP1, SKIC2, OLFML3, BLTP2, AKAP12, ODAD3, ZNF142, ADAT2, HAL, GAPVD1

Column: pcbi.1010761.s009.xlsx-Endo_GEMs-V4233
Genes (28): KDM4B, LETMD1, RAP1GDS1, HAMP, ZCCHC24, MEOX1, REV3L, CYP27A1, TMEM63A, TMEM127, LTB, CLDN4, COL6A3, NUAK2, NRG1, BIRC5, ZNF16, FBXW8, KDM4C, ARNT, ULK2, SLC9A9, NBR1, CUL3, BCL2L1, GPD2, B4GALT5, NRL

Column: pcbi.1010761.s009.xlsx-Endo_GEMs-V4234
Genes (24): ZNF217, BLTP3B, CLIC3, CCDC32, ZFAND2A, TCEANC2, FOXO4, CCDC97, SEMA6B, GRAMD1B, CLK2, EPHA2, TBC1D15, HAGHL, TMEM135, TBC1D5, PRKX, P4HA2, PYGO2, ATAD2, PPWD1, KMT5C, PLEKHF2, CSF1

Column: pcbi.1010761.s009.xlsx-Endo_GEMs-V4235
Genes (23): PCIF1, ZNF280B, BRAF, MMRN1, TBC1D4, OSGIN2, SLC5A3, CTSO, AEBP1, LMCD1, TAB3, FBXW11, NTRK1, ARHGEF11, TSC1, RGS3, PCNX4, TIGD1, GALNT2, KIAA0930, KSR1, BLM, MED26

Column: pcbi.1010761.s009.xlsx-Endo_GEMs-V4236
Genes (26): ABCC10, P4HA1, MTREX, CES1, SUPT6H, SH3BGRL2, SYNE2, CCDC14, MTMR10, IRF8, TFRC, ZNF692, NEDD9, CYB5R5, AP5B1, FOXJ2, SSX2IP, ABHD15, TMEM176B, NOL10, PIK3R1, SLC26A11, BEND7, SMCR8, ZFC3H1, UNKL

Column: pcbi.1010761.s009.xlsx-Endo_GEMs-V4237
Genes (27): STAT6, SLC8B1, C3, STRADA, PTPRS, RAMP3, SCYL2, GSE1, KRI1, CD248, CPSF2, HBA2, ZFP30, PYGL, SCAMP4, BCAS3, HIGD1B, KLF7, NEDD1, TMEM60, STK32C, NDOR1, PRR5, TNNT3, SERPINF1, UBXN11, SCAI

Column: pcbi.1010761.s009.xlsx-Endo_GEMs-V4238
Genes (26): TMEM229B, MICU2, PROCA1, ABHD10, CYB5R1, AKAP5, RNGTT, ADARB1, E2F3, FRAT1, SYNJ1, PLEKHG3, ANKDD1A, ZNF830, OSTM1, PDGFD, FBXO32, USP21, SPATA13, HOMER1, THBS1, MRE11, MMP19, GATA3, EPHB6, ZBP1

Column: pcbi.1010761.s009.xlsx-Endo_GEMs-V4239
Genes (25): PCNX4, QTMAN, KLHL18, COXFA4L3, FASTKD5, SLC9A9, SLC25A53, CAMK1D, CCDC18, CDK5R1, DENND2C, CDCA7, BATF, ARHGAP27, KCNE1, OTULINL, BTBD7, APOC1, RAB20, OAS3, CBX4, AQP9, RAD51D, RNF141, KLF4

Column: pcbi.1010761.s009.xlsx-Endo_GEMs-V4240
Genes (27): GPX3, LRRC25, ETFDH, MBOAT1, LMCD1, ARHGEF40, CWC22, INO80B, ZNF611, POGLUT1, PTGS2, RPP21, ZNF862, LTO1, THAP2, CIITA, NIN, SESN2, TSGA10, SFMBT2, TNFAIP2, SIN3B, RBM27, GRAMD4, SMC1A, WFDC2, ITGB4

Column: pcbi.1010761.s009.xlsx-Endo_GEMs-V4241
Genes (25): SH2B2, RNPC3, U2AF1, GPR155, FAS, SFRP1, PCYT1A, CXXC5, ZFAND2A, GGA3, CCPG1, CLDN15, USP21, KPNA2, NAA30, ALOX5AP, ZNF566, AQP3, TCOF1, ACAD8, MKNK1, DENND4A, GOLGB1, MTMR6, SRD5A3

Column: pcbi.1010761.s009.xlsx-Endo_GEMs-V4242
Genes (20): SELENOO, ZBTB16, TRIM5, ANKH, PPIF, C5orf22, MMP1, PGAP6, PGAP3, SLC18B1, ZNF333, LILRA6, DCAKD, ZMYM6, SRRT, IER5L, PHC2, NVL, SERTAD2, CLASRP

Column: pcbi.1010761.s009.xlsx-Endo_GEMs-V4243
Genes (27): CSF3, SLC4A8, MON2, SHISAL2A, NFKBID, NR1D2, DBT, NUP43, KLF4, XYLT2, ZNF689, FAM184B, OGG1, SPEF2, LYG2, DUSP1, ARK2N, PRPF3, ZFP62, ZNF8, SF3A2, HAVCR2, DIS3L2, TRIM25, PLCG1, TRIM41, MAPDA

Column: pcbi.1010761.s009.xlsx-Endo_GEMs-V4244
Genes (23): RFLNB, NCOA7, L3MBTL3, FHIP2B, FAM25A, RFX5, WDFY4, GNG11, PEAR1, LY75, ZBTB2, ZNF92, LAT2, TBK1, BMI1, NICN1, RLF, FBXO9, IRS2, CMTM4, SLC25A35, EGR2, IGSF8

Column: pcbi.1010761.s009.xlsx-Endo_GEMs-V4245
Genes (25): ICA1L, ATOSB, FAM53C, AQP1, COQ7, TFEB, LRRC75A, LIPA, KDM3A, CLASRP, IL2, RASA3, TM7SF2, FCER1G, SDR42E2, SYK, DAPK1, ELF4, PIGG, PPM1F, ENO2, PPIP5K2, AMPD2, ING5, SNAI1

Column: pcbi.1010761.s009.xlsx-Endo_GEMs-V4246
Genes (21): JMY, SEPSECS, RRM2, NOL4L, SLC38A9, SPATA13, PRRC2B, ITPR2, ZBTB18, CYP27A1, PIK3AP1, RUBCNL, YJEFN3, KLF10, CITED2, YBEY, PTGDS, TIMP2, UBN2, CNPPD1, LGALS3BP

Column: pcbi.1010761.s009.xlsx-Endo_GEMs-V4247
Genes (24): RNF41, CFD, PROX1, SLC12A6, CBLL1, PTGDS, ADAT1, ING1, VEZF1, ZC3H18, MPHOSPH9, ABCC1, SMG6, GLIPR2, SULF1, ARMCX5, ABCB10, SETD1A, MTREX, LCN2, KDM4C, APOOL, PDE7B, ZNF329

Column: pcbi.1010761.s009.xlsx-Endo_GEMs-V4248
Genes (28): NCF1, ARL8A, SNCG, BMF, DOCK5, RBM41, SSX2IP, IFFO1, CCL5, FBF1, FCGR2A, CXCL2, ZNF512, ARAP2, SRD5A3, TLR6, LRRC2, NCOA3, KDM4C, NPEPL1, RGS18, TTC38, AGPAT3, NDRG2, ARHGAP18, ZNF701, RAB11FIP2, FCRLB

Column: pcbi.1010761.s009.xlsx-Endo_GEMs-V4249
Genes (26): USE1, CCR10, GNB4, SPRR1B, ECD, TTF1, PAQR8, EDEM3, HIF1AN, TTC9, ZNF317, ZNF430, DENND1B, ADGRG1, DMXL2, NKD2, NBAS, CHRNE, TPCN2, ADARB1, GBP5, TDRD9, TRIB3, ADRB2, SLC38A12, GLCCI1

Column: pcbi.1010761.s009.xlsx-Endo_GEMs-V4250
Genes (27): TUBE1, IGFLR1, S100A7, BRPF3, KCNMB3, PHLDA1, CMTR2, MAST3, PBX3, GDF11, DSP, IP6K1, ZNF12, TMEM167B, PAQR8, SGIP1, ZNF740, ZNF347, RFLNB, PHF12, SERPINE2, RBM27, GPR146, GPNMB, KLHL27, CRCP, GNGT2

Column: pcbi.1010761.s009.xlsx-Endo_GEMs-V4251
Genes (23): ZNF274, RAPGEF1, GJA1, EPS15L1, ZNF570, CAPN12, RELL2, RASSF2, INSL3, SCAF8, FGD4, SKIC2, CEP135, ZNF37A, IGHMBP2, CTSL, ATP2B4, RAB11FIP4, CCDC80, CWF19L2, CGRRF1, C3orf62, NAIP

Column: pcbi.1010761.s009.xlsx-Endo_GEMs-V4252
Genes (27): TSC22D2, ADAMTS9, CBFA2T3, ARHGAP35, STAG3, HMGCR, NPAT, LZTR1, GPR65, PHLPP2, ACBD4, FAM167B, TPK1, PIK3C3, CPNE5, PLAT, CDK12, PARP15, MMEL1, UNC13D, RAB21, ASPM, SEMA4F, ENO3, ASCC3, ZNF654, PRR12

Column: pcbi.1010761.s009.xlsx-Endo_GEMs-V4253
Genes (26): POGK, ZNF567, GNG4, IDO1, GLE1, ULK3, SCAMP4, SLC20A1, ZNF263, CHM, CABP4, PDP2, RGS2, VWF, PPP1R9B, PNPLA8, TRIM35, COG2, TMEM229B, TRMT13, RAPGEF6, PTGR3, SLC18B1, NUAK1, ITGA1, FKBP4

Column: pcbi.1010761.s009.xlsx-Endo_GEMs-V4254
Genes (22): TRMT10C, P4HA1, TYMS, DOP1A, CXCL6, N4BP1, ACTL8, ANAPC1, ZNF524, ZNF25, GRHL1, FUCA1, ZNF217, SMG5, DUSP10, KLF7, ZNF585A, MTA2, LENG1, KAT2B, FBXO34, CXCL5

Column: pcbi.1010761.s009.xlsx-Endo_GEMs-V4255
Genes (26): ISLR, PLEKHA1, GSTM3, SEMA4F, ZSCAN16, PCOLCE2, RASA3, USP25, KLF7, RUBCN, MIGA2, NCOA4, PIK3R3, PLCB1, PNP, FBXO42, ZNF677, MON1B, HIRA, TRIM52, ZC3H8, CLMN, ADCY4, SC5D, TRIB3, ATXN1

Column: pcbi.1010761.s009.xlsx-Endo_GEMs-V4256
Genes (23): SGIP1, C12orf75, CDK13, CPPED1, GALNT11, RPS3, ZGLP1, CCDC28A, BIRC3, UTY, ANKDD1A, PRMT9, ZNF74, PLXDC2, TGFB3, TTC21B, CXCL3, PPM1A, UBE2Q1, ASPSCR1, CPSF7, HMG20A, DHX34

Column: pcbi.1010761.s009.xlsx-Endo_GEMs-V4257
Genes (26): TCTN3, ZBTB37, SLCO2B1, SERF1A, PRR12, MCOLN1, FBXW4, TOP3B, ANKRD55, OXSR1, PTP4A3, FES, KPNA2, CTSC, HEY1, ARSA, SLC36A1, MAP3K8, SLC25A35, POFUT2, STX12, MGA, NBPF3, ZNF33A, TMEM158, EFNA5

Column: pcbi.1010761.s009.xlsx-Endo_GEMs-V4258
Genes (25): ALDH1A1, FILIP1, SMPD1, ARL4C, TMSB15B, POU2F2, PCDH12, PCMTD2, LRIF1, KRABD5, DHX58, LYL1, U2AF1, CDKN2C, SHLD1, ACRBP, HS3ST3B1, ZNF394, KCNQ1, ZNF721, HOXD9, ADARB1, ACP5, SLC2A6, LIN37

Column: pcbi.1010761.s009.xlsx-Endo_GEMs-V4259
Genes (27): ZNF234, CREBZF, KRT75, LMO2, NBPF14, TMEM106B, BCL11A, ALPK1, RAB2B, C15orf40, RAPGEF6, PECR, ARHGAP26, GDF11, RP2, SLC38A7, ZBED6, DLG4, EXOC1, LRCH3, C2orf42, RHOV, CCDC146, CCND2, RPA4, ST8SIA4, NR1D2

Column: pcbi.1010761.s009.xlsx-Endo_GEMs-V4260
Genes (27): ITGB6, ZFAND2A, TANGO6, ZNF540, SYNPO, GBP3, ACP6, MSL1, DHX40, ELMO2, KIAA0232, KRT1, POGZ, APH1B, ZFYVE27, ANKS1B, XYLT2, MT1M, TRAF3, WHAMM, ORMDL3, SLC5A3, SERP2, ADPRM, SGK3, CISH, DUSP1

Column: pcbi.1010761.s009.xlsx-Endo_GEMs-V4261
Genes (24): GDF11, SEMA3A, KLHL12, NAGA, TAB2, GAPDH, USP12, VPS39, MXRA8, KIF13B, NUDT17, WBP1, SLC25A44, EXOG, STARD9, CACNA1A, RDH11, CHRNE, NCDN, KICS2, DUSP10, GPM6B, PGF, PCMTD2

Column: pcbi.1010761.s009.xlsx-Endo_GEMs-V4262
Genes (26): TUG1, FCHSD2, ACTR3B, UCN, SLC35A3, MYL9, SNX29, SP140, AGTPBP1, NCOA4, JAK3, TPPP3, NBPF12, PHKG1, ADGRF5, ZNF10, AEBP2, MCRIP2, EME2, COL17A1, HSPA6, TRAPPC8, TM4SF1, SLAIN1, NKAPD1, TRIM59

Column: pcbi.1010761.s009.xlsx-Endo_GEMs-V4263
Genes (22): JAK2, ARNT, P2RX7, GK5, TFDP2, NUMA1, FCHO1, GSR, GHRL, B3GNT2, TMTC1, MX2, PPP2R5A, EXOC1, BCAS1, SETX, MNT, LPCAT2, POFUT2, ZC3H8, MBD2, SH2D3A

Column: pcbi.1010761.s009.xlsx-Endo_GEMs-V4264
Genes (27): SHISA2, ZNF821, MSH3, ECHDC2, GPR27, TRIM33, MMRN1, CH25H, USP51, RAD51B, CMTR2, SYP, MALT1, RGS9, ABHD18, CXCL3, NNT, DNAJC27, ADIRF, REXO1, SLC35E3, TREM1, PIK3CD, ARID3A, RNF157, AHI1, KAT6B

Column: pcbi.1010761.s009.xlsx-Endo_GEMs-V4265
Genes (26): SLC6A6, ZNF561, PHC2, HFE, NACA2, MUCL1, CDA, PWWP2A, KRT15, FBXO3, MRPS31, RHOT1, TMEM144, C6orf47, MGST1, CKAP4, ZBTB18, ABCC10, ZSCAN18, POLR3A, BCL3, VTI1A, BASP1, SFRP2, LRRC28, PRCD

Column: pcbi.1010761.s009.xlsx-Endo_GEMs-V4266
Genes (20): MORN3, TGM1, MT1G, WDTC1, RIC8B, CEP162, MAFB, ACAA2, KLHDC10, SPHK2, THAP6, PALM, MCM7, MAGEH1, NSUN5, SNAI2, MMS22L, C1GALT1, PRSS23, FURIN

Column: pcbi.1010761.s009.xlsx-Endo_GEMs-V4267
Genes (25): SULT2B1, ZNF493, IGFBP2, HS3ST1, ASPN, ZBED4, ITGB6, YBX3, ZNF169, SUPT6H, AFAP1L2, ARHGEF3, NSUN3, BRSK1, TMEM191B, ZMIZ1, B4GALT1, CENPT, RAB24, SRGAP3, ULK1, DDHD1, GMIP, AZI2, ZNF414

Column: pcbi.1010761.s009.xlsx-Endo_GEMs-V4268
Genes (28): YBEY, DCN, WDR76, ZNF764, SERPINE2, TTC13, MSL1, AHCYL2, KIAA1328, IL3RA, DOCK9, ARHGEF6, CRTC3, TNNC2, GPR183, BGN, RNF170, APC, WDR89, PIK3CB, FES, ICOSLG, FCGBP, TYK2, GTSF1, KIAA2013, STAB1, DTNBP1

Column: pcbi.1010761.s009.xlsx-Endo_GEMs-V4269
Genes (27): SIGLEC14, IL1RAP, CD1C, SPNS3, TMTC1, SOCS7, SLF1, FOXK2, ZBTB25, GLYR1, BASP1, MLH3, RIT1, SERPINB13, FCF1, GALNT1, HELLS, SENP5, MFAP5, ACTB, PEX39, MT1E, PLXDC2, MUC1, EME2, SNX13, EIF4E3

Column: pcbi.1010761.s009.xlsx-Endo_GEMs-V4270
Genes (26): TMEM86B, SYT11, ATP10D, RARRES2, CD4, ZNF784, MIS18BP1, EID2B, SLC25A38, ADGRE1, ATXN7L3B, ZNF48, FIZ1, STX16, OMA1, MAP7D3, DFFB, PCSK5, BBIP1, MTERF1, ARHGAP1, FUOM, NEIL2, TCP11L2, CA2, SUMO4

Column: pcbi.1010761.s009.xlsx-Endo_GEMs-V4271
Genes (25): SHROOM4, MESP1, YJEFN3, LIPE, FRMD3, TRMT6, YY2, EIF5A2, MFAP5, LTO1, ZNF385D, BEX4, ZCWPW1, CD69, UHRF2, CES2, LCORL, AGL, GNAQ, CTDP1, CSTF2T, LY75, TRMT10B, FCF1, SOD3

Column: pcbi.1010761.s009.xlsx-Endo_GEMs-V4272
Genes (25): AFAP1L2, LYPLAL1, TPRN, SEMA6A, WDR44, NRGN, IRGQ, C17orf67, NSUN5, ZSWIM8, PRDM1, CIART, SAP25, MIB1, ZCCHC2, TMEM154, STX3, ABHD5, TMEM161B, ZNF296, FAM78A, DEPDC5, TUBGCP6, TMEM106A, TLE4

Column: pcbi.1010761.s009.xlsx-Endo_GEMs-V4273
Genes (24): TAOK1, DNAJB1, F3, SLC25A44, CYB5R5, ANXA1, NUAK1, ZNF669, CYP3A5, FAXDC2, L1TD1, PRR4, FBXW11, NDRG2, ZNF276, MCTP1, TRMT13, TRIM46, ASPHD2, RIC3, KCTD21, CTSL, LIMK1, NF1

Column: pcbi.1010761.s009.xlsx-Endo_GEMs-V4274
Genes (27): MTSS1, TMEM127, PELI1, SPOCK2, GMCL1, GZF1, ABRAXAS1, CYP4V2, RALGAPB, ZNF726, METTL3, SPTY2D1, ZNF844, NEK5, UBE3D, ASNSD1, FAM13A, GALNT1, CC2D1A, CAMK2G, TM7SF2, STXBP2, CHUK, JSRP1, DNAJC13, MYL1, RCN3

Column: pcbi.1010761.s009.xlsx-Endo_GEMs-V4275
Genes (25): STAM2, PIEZO2, COL4A1, ZNF280C, SLC71A2, CYB5R1, TBXAS1, BORCS6, UGDH, ADGRF5, ACBD4, ADGRE2, GREM1, LYRM1, SAA2, FILIP1L, HHAT, INPP5A, TULP4, ADAMTS1, BICD1, AMPD2, JDP2, ZNF432, DCAF8

Column: pcbi.1010761.s009.xlsx-Endo_GEMs-V4276
Genes (23): NPIPA1, CCL5, FRMD4B, LILRB3, ME2, MAP9, RMND5A, CREB1, NGLY1, BATF, CP, ZFP30, ASPM, ANKRD52, WDFY2, POLI, TRMT10C, RAMP3, MLLT10, THAP7, CDS2, BLTP3A, VPS9D1

Column: pcbi.1010761.s009.xlsx-Endo_GEMs-V4277
Genes (25): RGS16, HACD1, DIABLO, JAK2, LYRM1, PBRM1, TTC21B, PGAP3, LIX1L, MAGT1, PCOLCE, GRK5, METTL18, LFNG, SOX2, RUFY1, YPEL1, MSRB1, LMBRD2, SLC35A1, ZHX3, RXRB, BEST1, SELENON, ARHGEF6

Column: pcbi.1010761.s009.xlsx-Endo_GEMs-V4278
Genes (24): PAQR8, CHSY1, CYP2R1, MAPRE2, MCF2L2, SULT1A1, B3GNT7, THEM4, SLC33A1, CDKN2AIP, SORD, RBM33, CDC14A, CUTC, ATXN7L2, SPATA20, ETFBKMT, WASHC2C, USF1, HACE1, FADS3, PTGES, RPS27, GNAO1

Column: pcbi.1010761.s009.xlsx-Endo_GEMs-V4279
Genes (24): GAN, ZNF546, PTAFR, MT2A, ETFDH, SYNE3, KIR2DL4, HSPA6, TESC, HVCN1, CD59, DIS3, PALMD, ABCB1, ZNF568, NECAP1, NBEAL2, RAB39B, ZNF800, SESTD1, ZNF383, KLHDC10, RAB11FIP2, FMO5

Column: pcbi.1010761.s009.xlsx-Endo_GEMs-V4280
Genes (22): ZBTB34, PTPRJ, ZNF641, LDB2, C6orf132, OSGEPL1, RABL2B, ATG14, KLF4, LIG4, VPS13C, PPP2R5E, RELCH, MAP3K1, MLLT11, MROH8, PRKCE, NMT2, ATP6V1E2, LYN, CSF1, CXCL13

Column: pcbi.1010761.s009.xlsx-Endo_GEMs-V4281
Genes (24): PHLDA1, SLC1A7, BEX2, SPOPL, KSR1, GTF2IRD2B, WDR37, RRAS2, SLCO4A1, FGD3, SLC43A1, RBMXL1, MACIR, LMTK1, KLF12, CHRNE, NCOA3, SLC4A8, PDGFD, SDCBP2, CRABP2, F8, BLOC1S3, MCRIP2

Column: pcbi.1010761.s009.xlsx-Endo_GEMs-V4282
Genes (24): TRIB1, GALNT1, EXOSC6, MMP19, MAP3K14, ELL2, MFSD8, SEMA3A, RELN, AP5M1, INAFM2, ZNF692, ZNF785, SERPINI1, FBXO28, ZNF836, ZNF287, COQ7, ZNF180, ZAP70, OAS2, RCAN1, GRHL1, LYAR

Column: pcbi.1010761.s009.xlsx-Endo_GEMs-V4283
Genes (26): PANK4, PDPK1, SIRPB1, SHROOM1, TRRAP, MMP1, PDGFRA, NECTIN2, LINS1, LETMD1, SGPP1, COG5, CLASP2, PRSS27, RBM47, RP9, ZNF141, RFX1, SPEN, RBP1, EFNA5, AXIN1, ADAMTS10, CCDC152, IL1RAP, USP49

Column: pcbi.1010761.s009.xlsx-Endo_GEMs-V4284
Genes (25): C9orf72, CLDN4, XRRA1, PECR, TRPS1, IFIT5, ZCCHC7, RNASEK, MALT1, TIGD1, LAYN, FOS, YPEL2, ADAM17, TRIB1, RNFT1, APBA2, OXSR1, CRTC3, CPAMD8, ZNF550, NIPAL3, SIRPA, PLCG2, FBXO32

Column: pcbi.1010761.s009.xlsx-Endo_GEMs-V4285
Genes (26): ICOS, EFNA1, METAP1D, ZNF468, LRRC32, AUTS2, NELL2, ARHGAP25, CH25H, PPIL2, MBTPS1, TMOD2, NOTCH3, TP53INP2, NCBP3, PPP1R15B, KCNK5, THAP1, GADD45G, GALNT10, MYSM1, ANKDD1A, ZNF347, CCDC126, NOMO3, KCNMA1

Column: pcbi.1010761.s009.xlsx-Endo_GEMs-V4286
Genes (25): TMEM168, APBB3, KLF16, NLRP1, GNL3L, MYC, ATG16L1, ZNF839, TAF1A, BAHD1, GGA3, STX17, PRKAG2, PDE2A, DLG4, NLRC3, PRKD3, CENATAC, SYTL3, NBAS, TMEM144, BLM, KRT7, USP4, HBA1

Column: pcbi.1010761.s009.xlsx-Endo_GEMs-V4287
Genes (25): KLHL20, BICD1, VPS41, HSD17B7, MAP3K7CL, FBXL5, XPO4, LAG3, ZNF510, SIRT1, UHRF2, ZFX, SHROOM4, TGFBR3, CCNG2, ZNF419, PDPN, RUNX1, CENPF, DDX39B, EHMT2, TRABD2A, IGFBP2, PUS7L, TUBB2B

Column: pcbi.1010761.s009.xlsx-Endo_GEMs-V4288
Genes (26): FAM78A, HBB, PGBD4, IVNS1ABP, TDRD7, MED1, METTL3, CLEC11A, LIG4, ZBTB7B, ACCS, THRA, RENBP, CCRL2, TSC22D1, ADNP, DDHD2, TRPM2, BEX4, MAP1LC3B2, RBBP5, HAUS2, ADAMTS4, DKK3, DTX3, ZNF263

Column: pcbi.1010761.s009.xlsx-Endo_GEMs-V4289
Genes (24): MTMR11, BMI1, NAPEPLD, TMOD2, SGPP1, ARHGAP26, FXYD3, PRR12, TRIQK, PPP1R12B, WDSUB1, PIBF1, KLF11, NBR1, ARHGEF15, CFAP410, SETD7, FURIN, MCM5, STXBP4, PBX4, MLC1, ZNF121, FGD2

Column: pcbi.1010761.s009.xlsx-Endo_GEMs-V4290
Genes (27): MITF, POSTN, TNKS, ZNF253, DOCK10, IGFBP7, VPS13D, COL17A1, IPO8, C21orf91, ARHGAP11B, ZNF200, AMT, KANSL3, CLCN6, SFN, MIB1, FUT4, SMAD5, MFGE8, TUBGCP5, RNASEK, COL3A1, H1-4, NR4A1, VPS53, DNAJC27

Column: pcbi.1010761.s009.xlsx-Endo_GEMs-V4291
Genes (23): RAPGEF6, AHNAK2, CNFN, COL1A2, TNF, C11orf96, RNF19B, DENND6A, NEK5, TTC12, CXCL14, GSK3B, LLGL2, HSPA2, RANBP2, ABCA5, CIART, KLK8, PDE7A, ZNF222, ZMIZ1, EEF1G, CA5B

Column: pcbi.1010761.s009.xlsx-Endo_GEMs-V4292
Genes (23): ZBTB21, MARK2, SLC37A3, PDK1, AP1G2, STAT6, ZNF37A, LRRC14, SYNE3, KIF13B, ZNF595, TENT5C, C2, CYB5R5, IL11RA, BLTP3A, RRAD, MAGT1, USP22, SELENOP, CCSAP, MAML1, GOLGA4

Column: pcbi.1010761.s009.xlsx-Endo_GEMs-V4293
Genes (21): KDM3A, STAB1, SPINT2, AGFG1, RASSF6, MYCT1, ST6GALNAC6, MMS22L, CD93, SETD4, UBASH3A, KLK11, TWIST2, LAMP3, FOXJ2, SMARCD3, OTUD7B, LY96, DCAF15, CIDEB, MAML3

Column: pcbi.1010761.s009.xlsx-Endo_GEMs-V4294
Genes (23): FOXO3, ENPP2, WDSUB1, RELL2, TMEM131, ATP6V0A1, ULK3, KCNK5, DUSP16, S100A6, RFLNB, PTPRG, LDLRAD4, CCAR2, TMF1, STC1, GSR, CEP85L, SLC46A3, NPIPB15, MDFIC, RIC1, GBP3

Column: pcbi.1010761.s009.xlsx-Endo_GEMs-V4295
Genes (24): ZNF8, MBOAT7, FADS3, TBC1D31, MFSD8, NEK4, FOXP3, TUBGCP5, RUNX1, GATD3, CEACAM6, ZNF675, ZNF385A, SYP, SC5D, VPS41, GLE1, ZNF557, KRT5, NTRK2, GNB5, JADE1, BTG1, MAML1

Column: pcbi.1010761.s009.xlsx-Endo_GEMs-V4296
Genes (24): TTC21B, TBCCD1, ZDHHC7, MTHFSD, NSMAF, TTLL3, SMIM1, AKAP12, ADNP, GJB2, GTF2H2C, DYRK1A, CD1C, ALDH1A3, SMAD4, FLVCR2, NIBAN2, PHF3, PPP1R9B, TAPT1, TM6SF1, ACSL4, HSPB8, DAAM1

Column: pcbi.1010761.s009.xlsx-Endo_GEMs-V4297
Genes (20): ZNF234, SPHK2, FBXO42, ZNF440, GTF2IRD2B, EHMT2, PELI2, CSAD, ZBTB33, IRS2, OLFML2B, FST, CRTC3, PTPN9, RNF170, RUFY1, HELLS, ICA1, PLBD1, DPT

Column: pcbi.1010761.s009.xlsx-Endo_GEMs-V4298
Genes (25): VAV3, RBP7, ZNF506, DDIT4, WASHC2C, LYPLAL1, SEMA3A, SAMD1, ITGB2, IL10, ERMAP, SDC4, BRD10, RFWD3, COMP, KSR1, MAP3K10, METTL8, ZMYND8, EPCAM, CDKAL1, TIMP1, CFAP410, ZNF317, XRRA1

Column: pcbi.1010761.s009.xlsx-Endo_GEMs-V4299
Genes (26): AFTPH, GAB3, GCNT2, APBB1, EHMT2, SLC35A3, ZBTB25, TNFAIP6, CD33, KMT5B, APOL1, AFF3, EMILIN2, AKR1B10, CCDC142, CD93, BMF, CCDC186, KDM4B, ARHGAP1, ARFGEF1, GTPBP10, LEMD3, CLEC10A, USP24, TBC1D2B

Column: pcbi.1010761.s009.xlsx-Endo_GEMs-V4300
Genes (29): PPP6R2, ABL2, HSPA1L, CCDC28A, NLRP3, PWWP2A, RFESD, SERTAD2, ANKS3, LCAT, AOPEP, WDR54, PARP16, USP10, RAB12, RRAGB, INSIG1, PPP1R21, ZNF160, CEACAM21, EPS15L1, SEC31B, AXL, PLPPR2, SNCG, BCL6, FAM8A1, ZNF417, CCND1

Column: pcbi.1010761.s009.xlsx-Endo_GEMs-V4301
Genes (26): SLC6A16, ID2, HIF1AN, TNNC1, HOXD8, HELQ, CHN2, TAGLN, ZNF80, ZNF671, DRC12, PGF, UBR2, SGSH, SLC9B1, HAUS3, GCNT2, COL5A1, CD160, CSF3, AGGF1, ZNF764, RAB11FIP2, KRT81, ITPRIPL1, GPRASP1

Column: pcbi.1010761.s009.xlsx-Endo_GEMs-V4302
Genes (27): ZNF628, SLC15A4, ZSWIM6, WBP1, ACYP2, ZNF2, FBLN1, GTPBP2, FAM174B, SLC10A7, APAF1, CPEB3, LOXL1, HUWE1, XPO6, LLGL2, KLHL25, SMOX, LGALS7B, MPV17L, CLCN5, COL18A1, TPCN1, SPATA2L, WDR82, ATP6V1B2, TKTL1
